Paper: PMC11106987 (part 5 of 5)
Source: Rummagene, which extracts columns of genes from supplementary tables. Genes are given as human symbols even where the study used another organism, and not in the table's order.

Column: 12885_2024_12367_MOESM5_ESM.xlsx-SP-RNAs-Unnamed_11
Genes (1799): PMVK CLEC16A CLU BRD10 PSMF1 LRCH1 MYO1C GALNT11 CBX7 ATXN1L FBXO22 SLC9C1 FBXO38 ABHD6 CCDC92 NCKAP1L DSCAM COL4A2 TERF2IP SENP3 KIF16B DCDC1 ST20-MTHFS MARF1 EML3 COL4A4 LGR5 SERINC5 PIGN NTRK1 TTC23 PTPDC1 CAMK4 NDUFS6 RXRA PLEKHG1 C10orf71 SLC14A2 RGL1 LDAH ZNF565 CFAP74 CTHRC1 USH2A SFXN5 OR7D4 C12orf75 RAPGEF2 LHFPL2 NEGR1 SGSM2 PCNX1 CLNK CDH17 EPB41L4B ABCD2 SMS TENM1 RBM19 GTF3C4 ANKRD36C CHURC1-FNTB TRAF1 TMEM168 CYS1 MANBA BIRC6 SCAMP1 HIPK1 STX10 TRMT13 EXT1 MAGI1 CHPF PRDM11 SAMD3 DST RAD51C SEC31A USF3 MIPOL1 CLDN7 MAPK6 BDP1 LAMA2 CTNNA1 PFKFB4 ZNF780A PRRC1 PTPN5 PPM1D SH2B2 TRAPPC5 RNF17 HELLS ACTN3 SYT11 SPATS2 SLC22A23 CAPN7 BAIAP2 GNAS UNC50 PRSS2 SCN10A AFF2 PUS10 HMCN1 TSPEAR BARX2 CLTCL1 RNF220 COBLL1 CLASP2 SHROOM4 CYBRD1 P4HA2 PIK3R2 SOS2 DGKG SNRPD2 LRRC4C NLRP14 PNPT1 ADGRF4 ZNF275 FGGY ASB2 EIF4G2 FOXJ3 LILRA4 TBKBP1 HOOK3 NBPF26 MACROH2A2 AVL9 PRB2 FLT3 ELAPOR2 OR4F17 TP53BP2 RIC1 CLSTN2 NKAIN3 CNOT1 RBMS3 GLP2R ALDH1A3 ZBTB7C RICTOR CD46 CTNNA2 PRSS23 ALCAM CNST CIB2 MITF POM121C RPL36A IL5RA B3GAT3 GALNT17 SH2D3C DTHD1 BCAS3 TCAF1 RHOQ COPRS FNTA PDE1B CD163L1 TPK1 DMRTC1 CAV2 SMYD4 ARF3 PPP2R1A ASXL1 CSF1 NEK11 RTCA AOX1 UBE2QL1 FAM90A24 WDR26 GFOD2 ZNF226 PAK5 EEF1G CACNA1S PAH QTMAN COPZ1 GDF1 POGK UST KCNMB2 MAP3K14 TMEM70 UBN1 SLC41A2 PFN2 NOVA1 WDPCP LPIN1 ALS2 LMX1B NLGN4Y KIAA0319L VRK3 CFAP299 SOX5 PRKAR2B PASD1 CHST3 PPP6R1 SPTLC1 STARD4 CEP250 NEK5 SLCO1B1 RANBP17 STAB2 NUTF2 NKD1 FMNL2 PMIS2 DLG4 INO80D PECR MICAL3 SPOCK1 OIP5 MADD PRMT7 ZNHIT3 PRODH EHD2 OBSCN LGALS8 RIT2 CTCFL HDHD2 C5orf58 ZNF610 AVEN TEX35 RALY RTN2 PRELID2 AMFR POLR3D POMT1 CCDC7 ARIH2 FBXL2 MDGA1 PTPRT ZHX2 RILPL1 RANGAP1 FBXW4 ATE1 NFATC3 SYNM SSUH2 GCOM1 ZNF536 SV2C CPEB1 AIP ERICH3 FGF2 HS6ST1 IFT88 HORMAD2 WIPF1 BLNK MRPL37 LRRC63 NHSL3 BCL2L2-PABPN1 PARP11 CIT ADGRV1 SORBS1 EPS15 COL4A6 PAK3 KCNMA1 CSMD1 EXOC3 DHRS3 LAMA1 CD44 GLOD4 LIN52 MCC DOCK8 SPINK5 MRPL1 XIAP TINAGL1 ATP5F1D FLT1 CREBBP ZNF235 UTRN PPIA ARMCX5 CTTNBP2 PTH2R PLEKHA3 DDC PPP1R12A NEK10 C10orf105 CFAP47 CHD7 KSR2 MMP2 BCAS4 USP45 STEAP2 TTR CENPS-CORT PRTG SRGAP2C OSBPL11 PIP5K1C CFAP92 NPHP4 RNF103-CHMP3 ANXA10 POU2F1 AURKC ZNF213 BBS2 SLC2A13 DNAI2 GLB1L3 USP40 SS18L1 SVIL TYW1B CRYBB3 KMT2C ATG2B ZNF433 KCNK4 CLEC17A KIAA1549 OFD1 PDE5A EVA1A GLYATL2 PPP2R3A WDR12 SIPA1L1 RNF216 C12orf60 TRPC7 AQR KCNC4 PARD3B TNFRSF10B SGO2 VIM SCG5 ZDHHC6 CMSS1 RFX3 DRAXIN WWC2 SPATA22 MATN2 ZNF512 AKAP6 LDLRAD4 TUFT1 RGPD1 MLXIPL TRAPPC11 RRBP1 DSCAML1 SYTL4 ASB3 SPHKAP ADAMTS18 ATM ELP1 RARB HMGN3 UBR3 PRKCI H2BC9 PGLYRP2 FANCE SUMO2 STRN ITGAM ATP8B4 CA10 CDYL2 GNG12 EHBP1 GON4L MCTP1 PPM1E PMS1 CFH FBXO43 NVL ATAD2 BDKRB2 MTM1 OSMR TBC1D26 RFX7 CCDC150 RLN3 RSRC1 PTPRG DNAL1 ABCA13 UNC5B MAN2B1 FNDC3A CPA2 PCDH10 CCDC144A ASCC3 XPO6 INTS6 ZBBX ARHGAP11B LCOR EIF4G3 DOCK1 PAN3 FYN GINM1 RABEP1 TMEM52B NRG3 TTBK2 ACACA OSTM1 FIGNL1 ASB15 RFLNA CCDC169-SOHLH2 MSR1 CRIP1 KIFC1 LIPH MSX2 DYNLL2 CYP4F2 PARN EPHA5 GIMAP5 SYNRG ADCY2 NPL XYLB ADK ENSA COX6C GABRD CACNA1C PHF14 SLC25A41 CAMK2D CAST MKNK1 HSPA4L PARG BMX NOL4 CLVS1 NUTM2E MRE11 USP15 MPDZ IQSEC3 ZDHHC8 GTF2IRD1 ST8SIA1 MEIS2 NBR1 THEM4 RECQL5 CTSO CARS1 ZPLD1 L3MBTL4 PURG ANXA4 MAPKAP1 KYNU PSMC6 SENP7 HSF2 IGSF11 ZNF705A KCNIP4 DCPS DAP3 PXK CLEC6A CYP4F12 SLC27A6 ZNF365 SPG21 BICD1 TMEM247 GNMT PLPPR5 ADGRA3 GLI2 TTYH3 LTF NDUFB4 WIPF3 RSBN1L LYPD8 CWC27 G3BP1 MAPT POLM MEGF6 DNAH8 MCU P2RY14 OR2A5 NRXN1 RBM42 TCF12 PPP3R1 WRN STK33 R3HDM2 CHRM2 RPRD2 PRR5 ZNF354C KIF5C DOCK4 DCC ABCF2 ZC3H13 VPS45 CD247 ZNF823 CNTNAP1 ACSM3 TMX1 POFUT1 POU2AF1 STXBP5L FNDC7 USP44 DENND2C FAM76B ZFYVE1 NUMB MTHFS HERC1 CLIC4 NT5C3A GBA2 KCTD16 PTPN7 NHEJ1 TRMT11 UBE2W SREBF2 BCKDHA CDK20 WASF1 PDZD2 POTEC NECTIN3 CACNA1A GABRA1 FAAH2 JPH1 SRGAP2 ST3GAL3 SAA2-SAA4 MYBPC3 PPP1R9A TTL SLC6A16 APOLD1 TBC1D1 GUCA1A PCED1B NDST3 MPRIP BMPR2 ZNF587B GBE1 SCAPER RB1CC1 STMN2 KLHDC9 CCDC149 LY75-CD302 ZNF215 STK3 NINJ2 DOCK2 CERKL SPAG9 EPDR1 MRTFB PEPD AMPD3 STK39 EPS8L2 USP8 SUZ12 COMMD1 GPR137C TRPC6 DAZAP1 IFIT3 LMNB2 PITPNM2 CDC27 PKP2 PPT2 SORL1 ADCY8 GOLPH3L ABTB3 TFEB NTMT2 HOATZ ARL13B ANO10 ANO9 VWA3B GRIK5 CHEK2 F13B ZNF229 PSMA3 CATSPERD TBC1D3H EED SPON1 SI TNIP3 ENOX1 RHBDF1 EFCAB5 NTN4 STIMATE-MUSTN1 TCTN2 KCP ZNF432 NR1H3 ADGRL2 MACROD1 MUC5B NFIA OXR1 TCF20 SAA4 DNAAF8 PMF1 KDM1A NCOA2 CYP2E1 PPIE AAK1 GRM4 CLTB NCOA1 ARL17B MARK4 TLL2 ZNF652 SPATA31H1 SHC3 ZNF707 TLCD3B ARMCX5-GPRASP2 EFCAB14 UBR7 RNF34 GLRA3 NCBP3 ATP2B3 OTUD7A GRK6 TENM4 OLFML1 ITIH4 KPNA3 APLP2 LRRC47 PNPLA1 SBF2 TAFA1 ANO6 PHF6 CYTH1 CA11 LRRC39 CNPY4 SART3 UBXN7 RASAL3 CA3 IFT80 SPMIP7 DDX60L SLC46A3 RPP38 PPP1R12B RCAN2 PIGS EPB41L2 GK5 PSIP1 ZC3H12C DENND4C INO80 KRT75 DACH2 XPOT KRT32 PKD1L2 BACH2 EHD3 AP3D1 C2 CERCAM DLGAP1 L2HGDH GALM CERS3 CETN3 CYB5D1 CEP128 EXTL3 NAV3 CDK18 GNAQ PCBP2 CNNM2 NPTXR RGS22 KLHL42 VWA8 CCKBR NPIPA5 ATP11B RFFL PGBD5 UBR1 C9orf85 RSF1 ARAP2 TMEM132C SOBP ABHD14A RNF11 CACUL1 NOS1 LAPTM4A UBAP1 RAPGEF5 CLSTN3 EYS EPB42 PDE1C PYGL CAPN3 XPO7 ENO3 DOK3 OR11G2 POGLUT3 HOXB3 COL5A2 ZNF420 ACOT13 STX16 GABBR2 PXN INSL6 ZRANB2 MAPK13 LRRN1 TEX2 MAML2 MYO5B NBPF1 TTLL12 KDSR LY6G6F-LY6G6D MROH8 PCBP4 WFDC13 SGMS1 ZNG1B SLAIN2 MLN TSPAN3 RNF13 CDK17 C2orf92 ARID1B TBC1D24 STRBP KLF12 ATXN7 GRK4 ZMAT4 USP13 SPOP PRPF40B SERTAD2 RNF125 TEKT5 PDSS2 RAB31 PTPRR RAB27B CHIT1 TAFA2 BBX ENKD1 PLAGL1 LETM1 SPEF2 NEDD8 ADAM22 PLCG1 CCDC39 WDR18 HIRA TMEFF1 TERF2 MREG ZDHHC11B HIP1R F8 BAZ1A WDFY3 SLC1A6 NRXN3 MLIP CRACD ORAI2 AKAP10 TYW1 S100A13 SLC35H1 NBEA ZNF397 DNAH1 DNAH2 CATSPER3 SLC39A11 JPH3 GSTT2 SARS2 BSDC1 CEP152 CCDC88A ZBTB43 MYT1L SYBU OTOA HS6ST3 BANK1 NFIB RIT1 PEX6 DNAI4 LRP4 ITSN2 MFHAS1 REEP1 FBXL13 ACAD10 ZSCAN26 NFASC GALNTL6 C2orf80 B3GLCT FANK1 TMEM245 NELL1 EFCAB6 RPTOR PDLIM5 ALDH16A1 APBA2 CCR3 RPS6KB1 CAMKMT SPAG17 POLK CCNJL ZNF655 IRF2 UBE4B KANSL3 SFTPA2 TRAF2 DMD MED14 DPYSL2 FBRSL1 DOCK3 COL22A1 PRKCE SQLE KCNN2 DENND1A PLCB4 GPATCH8 ZNF133 KAT6B PCDH11Y LRP11 ZCCHC7 ABCC1 SYT1 CCDC171 AHCYL2 IL16 WNT7B KIFAP3 ANKRD36B UBE2E2 DPH5 IQGAP3 CDK11A CD8A FSTL5 STAG2 KCNU1 SPDYE1 AGO2 SND1 GUCY1A2 SULT1A2 DNAH14 CABP1 CHIC1 BAZ2B DHX15 NSD2 EFEMP1 TBC1D31 SNTA1 PDIA5 BTBD1 LHFPL1 TNRC18 CPNE3 EZH2 IL40 KIF13A SP2 CNTLN UTP25 SERINC2 SGMS2 ZNF490 ZNF595 ACBD6 FAM13A MAP7D2 EPM2A FCRL5 PHRF1 CSNK1G3 FLOT2 ZNF519 ZNF160 SYT5 TUBB8 NSG2 RUBCNL MORC2 PTGFR FBRS KIAA2012 VPS13D LONP2 FADD UVSSA PPIP5K2 APBB2 CEP89 ZNF653 ZSCAN29 FAM53B TASOR2 RNF214 UBASH3A PLEKHA8 STAMBP ALG1 TCAF2 FAM114A1 EPS8 C4orf50 PRR5-ARHGAP8 ADAMTS12 STAT4 PMF1-BGLAP ZG16B SLC39A10 FAM53C ENPP3 HSPG2 FOXP1 TNKS PKP1 RREB1 LAD1 UBR2 ENC1 PIK3R5 MB ARHGAP42 PIH1D2 SYS1 AMZ1 RALGAPA1 TMEM260 IST1 UNC80 SLC35F2 RBP2 ATRN PHF21B RUMY3 SLCO1C1 NUP210 RDH13 DUS2 GRB14 KDM1B KANSL1 CRHR2 MST1R CSGALNACT1 KCNQ5 PDE4C SYT2 CAPZB SFSWAP INSYN2B PLCL1 CSTPP1 DENND2A C10orf143 VPS13C TKT DYNC2H1 MCF2L2 METTL6 TMEM109 ADD1 FAM171A1 FAM228B CYTH2 GALNTL5 GDPGP1 PRKCH VEZT ANKRD30BL LARS2 CUX1 BCCIP SNX24 HYDIN CD34 ZNF112 FXR2 PELI2 CADM2 OR10G3 ADAM10 MGAT5 COPG2 TNXB GPC6 WDFY2 PLEKHG7 KHDRBS3 DMRT1 CEP350 SRBD1 PDLIM1 IGSF9 PACC1 MYCBP COL16A1 LIPN HLA-B AFAP1L1 PFKFB3 GMCL1 MNAT1 EMP2 PTPRJ USP42 MTERF3 LY6G6F ARPP21 CHRM5 AP1G1 MGRN1 COX10 PBX1 ZMYM2 SCN4B VASH1 RBPMS PACSIN2 ITGBL1 NPSR1 UPK1B SCARB1 TEKT1 KBTBD2 NOSIP CARD8 PDE6B ELAPOR1 SUGCT UBE2F RTN4 COG5 RMI2 PACS2 DCTN5 PABPN1 OSBPL8 PATJ SLCO1A2 TSGA10 FOXN3 WDR64 PPP3CA ISY1-RAB43 LRBA ACSM1 TDRD6 COG1 KIF6 CYP19A1 CCT5 CUX2 SNX15 ILF3 ARID3A ME3 CCDC43 PALM CLIP4 FSD2 PPARG EPC2 LOXHD1 FARS2 VAV2 MBTD1 ARHGAP6 PRDM9 PI4KB IMPG2 CACNA1D SNX10 COPS2 RPL36A-HNRNPH2 MCFD2 LRRC37B PLEKHA6 PDE8B PABPC1 KDM2A ATP1A3 PRICKLE2 WDR47 TTI2 ZNF28 ZNF268 CFAP70 LCN15 RIMS1 NECTIN2 YEATS2 SLC12A8 SLC25A26 ESRRB GLTPD2 RAB18 HECTD1 ZNF613 TNFSF8 PLCD4 CLDN4 MFSD12 FRMPD4 KCNIP1 SCTR EXOC6 ZBTB20 MEIKIN TRHR DNAH9 ATP2A3 NIM1K GLYATL1 POLRMT ARHGEF11 C13orf42 FUT8 IQSEC2 RGPD4 CDKL4 SETD3 TGFB1 ARHGEF28 MOB1A PREX2 GNAI3 NPIPB8 PRR5L FHIP1A CENPK WNT5B CBLB CXCL13 MYO18B DNHD1 DMGDH LYPLA1 CREB1 UBE2H GREM1 TMEM106A DPEP1 POU6F2 SLC26A7 ZNF92 TANC1 FSIP1 CERS1 CACNG7 CSRNP3 WDHD1 ATP13A1 FAM120A ADAMTS10 CLCN7 SULT4A1 PIP4K2B FNTB SLC4A1 LMNTD1 SEZ6L2 MED28 CEP126 FBXW11 TEAD2 GULP1 GHR HERC2 PIP5K1B GLG1 ZNF273 RCN1 ENTREP2 NDFIP1 ADAMTS14 SLC41A1 RASSF8 ZSCAN2 ZNF675 TMBIM4 POLA1 ZDHHC21 BRCA1 ADGRE2 IPO7 AKR1B10 CLEC10A CCDC38 FPGT-TNNI3K DCBLD1 TMCC1 GNB1 ZMIZ2 ZFP82 SLC31A2 KCNN3 BTBD9 CCND3 CEP85L RNF141 KIF1A CFAP91 APC FAM3C GEMIN5 BTBD16 PDE10A MLLT10 NT5C2 CADPS2 KLK14 RCSD1 CLDN16 DIP2B HIVEP2 ELL THRB JAGN1 KLRG1 SH3GL1 IL4R MICOS10 PLXNB2 PIAS1 CLP1 LDHB PSKH1 CPAMD8 SNTG2 NLN LONRF3 ATXN10 CHID1 POLR3A TNFRSF21 RUBCN BUB1B-PAK6 FGF8 CD276 FAM222B XIRP2 SLC26A4 SIGLECL1 GOLGA8B UBASH3B BRCA2 AQP12A HMGB1 EEA1 ULK4 YBX1 STOX2 FRY DDB2 LMTK1 ABCA7 GCK BRIP1 WDR70 STS HYAL3 CCDC102B SEC24C GDA FGF12 VPS54 THSD7B RRM2 PRRC2C UBE3D CDC45 PLAA CFAP57 POLR2F AGO3 NPNT LY9 CACNG2 DEGS1 MCTP2 NKAIN1 COL6A5 ZFYVE9 LTA4H UBR4 SNX29 SPOCK3 PAX3 MYADM MED6 NEDD8-MDP1 ZNF717 MCHR2 EPOR GABRA2 ITSN1 PKHD1 OR2T27 TREM1 TENM3 B3GAT2 ZBED6 BCAR3 CALCB SMG5 CD2AP DGKH TTC29 CD99L2 NOP14 HR ACADS FAP FBXO4 PCDH7 PTPN9 ACTN4 CATSPERB ABCC4 KDR GOLGA4 SCEL GATB AKR1C3 MTUS2 TFB2M CFAP95 DIP2C CORT RGSL1 AKAP7 HCN4 INTS14 SPMIP2 ADGRB2 TMEM204 HEATR5B KIF26B GAS7 USP12 PKP4 KLHDC10 FCRL3 RBFOX1 LRRC37A2 ARCN1 SIGLEC12 NGEF SKAP2 PLA2G4C UVRAG TBC1D23 KCNK12 RPP14 HIF1AN IGFLR1 VXN BPTF RGS7 HOOK2 HADHB TRIM51 WASL UBAP1L TICRR EXPH5 UBE2D2 CLNS1A CEACAM6 SLC12A1 CLCF1 SYCP2L ERBIN C3orf70 SERF1A TMEM182 ZDHHC11 KCNT1 BRD3 ARSK MMEL1 ZNF670 ADCY1 CEP72 MICOS10-NBL1 VGLL3 ABHD2 NALF1 PREP CYP4B1 GAD1 TDRD12 ZC3H11A TOGARAM1 ZNF660 FKBP1A PACRG ANAPC5 PLCXD2 TSPAN8 EFL1 SLC45A3 ANKRD62 KLF3 DHX35 SH3RF2 CRYL1 TGM7 BBS1 ECT2 RYR1 IFIT2 STX18 RBM39 ZNF347 KDM7A NEO1 CYP20A1 TLN2 CPA1 EXOC1 CDK13 SBNO2 ATAD3C IFT74 FBN1 DDR2 PCBD2 PGRMC2 NR1H4 ZFR2 TRPC5 BMERB1 NTNG2 TUBB2A LIN9 FBXO11 CCBE1 MAN1A1 MORC4 HS6ST2 MTCL1 DDX47 MSANTD3-TMEFF1 FCGR3A CAV3 TDRD9 SLC67A1 BCAT1 BTBD17 GPC3 GRIP1 ASB10 EPHA6 SLC5A1 PRIM2 FOLH1 GOLGA8A TMTC3 SLC52A1 STIMATE GFM2 FAM227A SLC25A25 ZRANB3 ADD2 ATG16L1 GYG2 EML4 TP53TG3F RYK MSRB3 CERS6 KLHL13 SRRM3 IQCH ALDH2 ATG16L2 PHKG1 SAMD12 SH3YL1 CDYL PARL SMARCA2 MLLT3 WSB2 SPAG1 STXBP3 VEPH1 RAP2A GALNT14 PDZRN4 EFCAB3 ERMARD NELFA TTLL5 RPS9 SEC22A HS2ST1 PPEF1 ZNF627 ZSWIM5 TNNI3 SGCZ B3GNT2 TRIM16 CD38 SDC1 FAR2 RCC1L AFG2A ELAVL4 PUM1 DGKD PIK3C2B IL17B JAKMIP1 HPCAL1 CDC5L CFAP161 PRSS50 CFAP77 BACH1 MGAM2 MFSD1 SKOR1 RPS15 TXNDC11 HTD2 PRKX NDRG3 PDLIM3 SYTL3 CHRNA7 AOC3 GRAP2 XRCC5 MAP2K2 TLK2 SLCO5A1 RABGAP1L FOXO3 KHSRP HCN1 MMP24OS STK38L BIN2 TAF6 EIF4B CILP ENTPD5 RNLS FCGR3B ARMC8 CHL1 MKLN1 THOC7 MYLK4 CHCHD3 MAP3K9 TMC2 UBE2G2 LPCAT4 AFG1L GRM7 SPPL3 MYLK CEP57L1 FRMD5 POMZP3 MEI4 PDE4D KLHDC2 PRPF19 LMTK2 CHRM3 EAF1 HHIP ECH1 CHLSN SAMTOR ADARB2 TRPV1 PNPLA6 TAF1B ARHGEF7 NPAP1 NPIPB2 KCNT2 CLTA UBA3 ABHD14A-ACY1 TBC1D22A CAMK2B CTTNBP2NL SIRPA ZKSCAN8 RIPPLY3 USP43 REPS2 EGLN1 GLT8D2 VAC14 TK2 CCDC91 CSPP1 SPTBN2 ZNF573 THSD4 MACROH2A1 ZFR PTPRB PTPN4 MMP17 MYO16 SPRYD7 USP6NL FNDC3B TBL1X DVL3 MYO5A TNNT2 ZNF254 OTUD5 MORN4 RAP1GDS1 ATP8B3 NEDD4L CDK10 MAP7D1 ZNF841 SLX4IP ANKRD28 MARK3 CYB5R3 ZNF197 OR4N2 FNDC1 SAE1 ZNF730 ARHGAP45 CERS5 LPAR5 CNTNAP5 CNIH3 COL4A3 DDAH1 TPPP2 GAB2 SYT7 EPHA7 GM2A HMCN2 UHMK1 BSG IRGC NBPF19 GRIN2A TUBGCP4 P2RX4 SLC11A2 MAMLD1 KSR1 MYZAP KCNH5 DCAF8 PRSS54 MYO15A CHUK ADSL FAM178B RBMS2 NCOA3 RNASE11 PKIG BEND7 NOX4 MDGA2 CPSF4L GDPD2 SCUBE1 USP33 TMTC4 SCNN1B LYN

Column: 12885_2024_12367_MOESM5_ESM.xlsx-NSP-RNAs-Unnamed_1
Genes (19): CIRBP UBXN7 BSG KLHDC10 CYTH1 SOAT1 CBL C6orf132 RNF17 ENTPD5 PDLIM1 PAK6 STOX1 SENP7 HEATR5B CERKL PELI2 KIAA0319L SLC3A2

Column: 12885_2024_12367_MOESM5_ESM.xlsx-NSP-RNAs-Unnamed_3
Genes (46): BTBD2 ARHGAP5 SLC7A14 KCNH5 ADAMTS9 PRRC1 CLNS1A AKAP7 GOLGA8B DNAH9 PLCL1 KDM2A TSPAN8 MIDN GAD1 TENM1 PRICKLE2 KCNQ3 POU2F1 TK2 ERICH3 ACTL8 NT5C2 PARN EPHA4 FIRRM PEX6 MFSD6 PTEN KITLG APOL4 USP15 JAGN1 MUC21 POLA1 ALK NFIC BLNK MIDEAS STRN PHF21A ELMOD1 PHC2 MRC2 SHROOM4 NCAPD2

Column: 12885_2024_12367_MOESM6_ESM.xlsx-PCDHG-Unnamed_1; 12885_2024_12367_MOESM6_ESM.xlsx-PCDHG-Unnamed_3
Genes (23): PCDHGA1 PCDHGB6 PCDHGA7 PCDHGA6 PCDHGC3 PCDHGA9 PCDHGA11 PCDHGA5 OAZ3 PCDHGB1 PCDHGB7 PCDHGC5 PCDHGA12 PCDHGA3 PCDHGC4 PCDHGA8 PCDHGA4 PCDHGA2 PCDHGB5 PCDHGB2 PCDHGA10 PCDHGB4 PCDHGB3

Column: 12885_2024_12367_MOESM6_ESM.xlsx-PCDHG-Unnamed_5
Genes (22): PCDHGA10 PCDHGB7 PCDHGA6 PCDHGA7 PCDHGB1 PCDHGB4 PCDHGB5 PCDHGB6 ELMO1 PCDHGB3 PCDHGA5 PCDHGA3 PCDHGC4 PCDHGA1 PCDHGA4 PCDHGA8 PCDHGA9 PCDHGA12 PCDHGC3 PCDHGA2 PCDHGB2 PCDHGA11

Column: 12885_2024_12367_MOESM6_ESM.xlsx-PCDHG-Unnamed_7
Genes (28): ELMO1 VPS13C PCDHGA3 MACROD2 PCDHGA8 GRID2 PCDHGB1 TRIM59 PCDHGB3 PCDHGB7 PCDHGC4 PCDHGA7 PCDHGB5 PCDHGC3 PCDHGB4 PCDHGB6 PCDHGB2 PCDHGA10 PCDHGA6 PCDHGA2 PCDHGA5 PCDHGA4 PCDHGA9 PCDHGA12 MITF PCDHGA1 PCDHGA11 FOCAD

Column: 12885_2024_12367_MOESM6_ESM.xlsx-PCDHG-Unnamed_9; 12885_2024_12367_MOESM6_ESM.xlsx-PCDHG-Unnamed_11
Genes (21): PCDHGB2 PCDHGB1 PCDHGB3 PCDHGA8 PCDHGA3 PCDHGA7 PCDHGA12 PCDHGA2 PCDHGB4 PCDHGB7 PCDHGA9 PCDHGA10 PCDHGB6 PCDHGC3 PCDHGA1 PCDHGA5 PCDHGA6 PCDHGA11 PCDHGA4 PCDHGB5 PCDHGC4

Column: 12885_2024_12367_MOESM12_ESM.pdf-0-RNA_name
Genes (26): EPB41 GPD1L CPT1A SLCO1C1 TGFBR3 PTPRD ATP13A2 PLOD1 TASP1 CDKL1 POLA2 NCKAP5 PHKB RBFOX1 TRAM1 DLG2 PARP16 MBP ARID4B DPP10 OPRD1 WDR62 ASIC2 PCDH11X PRXL2A SLC16A14

Column: 12885_2024_12367_MOESM13_ESM.pdf-0-miR-873_targets
Genes (8): PCK1 IDH3G GSK3B PDPR ACLY OGDH PDHA2 GYS1

Column: 12885_2024_12367_MOESM13_ESM.pdf-0-miR-335_targets
Genes (5): PGM3 SLC25A44 RPE GPT ALDOA

Column: 12885_2024_12367_MOESM13_ESM.pdf-0-miR-323a_targets
Genes (7): NFYB HK2 LDHA SLC25A12 ARL1 EIF1 SLC22A23
